Paper: PMC3461952
Source: Rummagene, which extracts columns of genes from supplementary tables. Genes are given as human symbols even where the study used another organism, and not in the table's order.

Column: v1.xml-Table_1-Gene
Genes (7): PER2 NR1D1 PER3 GSK3B CLOCK BMAL1 CRY1
